Paper: PMC10915194
Gene lists read by software from the paper's tables and supplementary files (Rummagene). Names were converted to human gene symbols, whatever the organism studied; row order is not kept.

Column: ab-23-0162.nxml-Table_2-Gene
Genes (20): ACSL4, AGT, ALDH1A3, APOA4, CERS6, CHPT1, CYP7A1, ELOVL2, FABP4, GALNT9, GFPT2, GYS2, LIPC, LIPI, LPL, PCK1, PLA2G2A, RARRES2, ST8SIA2, UAP1L1
